Gene lists read by software from the paper's tables and supplementary files (Rummagene). Names were converted to human gene symbols, whatever the organism studied; row order is not kept.

Genes (13): ACKR3 AHCY COL11A1 DAB1 DPYD ESRRG KHDRBS2 KHDRBS3 MTBP PHKG2 PLCB1 PPME1 PROM1
Column: v1.xml-Table_3-Nearest_Gene

Genes (12): ANKRD11 AUTS2 BDNF CYP2D6 EYA4 GALNT18 KCNIP4 NAV2 PLEKHM1 PLXNA4 RHOBTB2 TRIM8
Column: v1.xml-Table_4-Nearest_Gene

Paper: PMC13801096
